Source: Rummagene, which extracts columns of genes from supplementary tables. Genes are given as human symbols even where the study used another organism, and not in the table's order.

Genes (7): METTL5, WTAP, METTL14, METTL3, METTL16, ZC3H13, RBM15
Column: or-51-06-08747.nxml-Table_I-Regulator

Genes (6): YTHDF1, HNRNPA2B1, YTHDC1, YTHDF2, YTHDC2, YTHDF3
Column: or-51-06-08747.nxml-Table_III-Regulator

Paper: PMC11110010
